Source: Rummagene, which extracts columns of genes from supplementary tables. Genes are given as human symbols even where the study used another organism, and not in the table's order.

Genes (10): AKAP8L ALYREF HNRNPK NAP1L1 NCBP2 RPS28 SNRNP40 SRSF5 SRSF6 TRA2B
Column: sciadv.adx1568_sm.pdf-13-Unmodified_R7me2a

Genes (15): AKAP8L CDC5L HNRNPD HNRNPU KRI1 NCBP1 QSER1 RPS12 RPS19 SF3B4 SNRNP40 SRSF6 TRA2B ZCCHC3 ZCCHC8
Column: sciadv.adx1568_sm.pdf-13-R7me_R7me2a

Genes (10): BYSL LARP1 RPL11 RPL5 RPS12 RPS16 RPS18 RPS19 RPS5 YBX1
Column: sciadv.adx1568_sm.pdf-14-Unmodified_R7me2a

Genes (6): BYSL HP1BP3 LARP1 PABPC1 RPS5 YBX1
Column: sciadv.adx1568_sm.pdf-14-R7me_R7me2a

Genes (14): ARID2 ATP5F1B BRD9 ESF1 KDM5A KPNB1 NPAT NSD1 RUVBL2 SHMT2 SMARCC1 UBN2 UTP20 ZNF292
Column: sciadv.adx1568_sm.pdf-15-R7me2a_unmodified

Genes (13): ACTL6A ARID2 ATP5F1B BRD7 ESF1 KDM5A NPAT RUVBL2 SHMT2 SMARCC1 UBN1 UBN2 ZNF292
Column: sciadv.adx1568_sm.pdf-15-R7me2a_R7me

Genes (25): ATAD5 BBX CT45A3 GPATCH4 HADHA LAS1L LYAR MTDH MYBBP1A MYO5A NOC3L NOM1 RFC4 RRP1B RUVBL1 SGO2 SMARCA2 SMARCC2 SSBP1 TAF1A TAF1C TAF1D TCOF1 TTF1 WDR18
Column: sciadv.adx1568_sm.pdf-16-R8me7a_unmodified

Genes (25): ATAD5 BBX CABIN1 CDCA2 CT45A3 GPATCH4 HADHA KNOP1 MTDH MYBBP1A MYO5A NAT10 NOC3L NOM1 PBRM1 PRDM10 RFC4 RRP1B RUVBL1 SSBP1 TAF1A TAF1C TAF1D TCOF1 TTF1
Column: sciadv.adx1568_sm.pdf-16-R7me2a_R7me

Paper: PMC12292949
